Source: Rummagene, which extracts columns of genes from supplementary tables. Genes are given as human symbols even where the study used another organism, and not in the table's order.

Genes (11): HDAC9 HDAC5 HDAC8 HDAC7 HDAC4 HDAC11 HDAC10 HDAC6 HDAC3 HDAC2 HDAC1
Column: BCP-88-5238-s001.docx-1-Target_name
Caption: blocked with human IgG (Sigma) and populations stained with fluorescently‐labelled antibodies (listed in Table **S1**)  TABLE S1 Antibodies used for preclinical flow cytometry TABLE S2 Selectivity of ESM‐HDAC391 across the HDAC family TABLE S3 Comparison of fed and fasted phases (Part A, cohorts 3 and 4)  Click here for additional data file

Paper: PMC9796293
